Source: Rummagene, which extracts columns of genes from supplementary tables. Genes are given as human symbols even where the study used another organism, and not in the table's order.

Genes (14): CHCHD10 CHCHD2 CHCHD3 GHITM HSPA8 HSPD1 MT-CO1 MT-CO2 OPA1 PHB2 SDHA STOML2 TH YME1L1
Column: 41419_2025_8030_MOESM1_ESM.pdf-13-Antigen

Genes (15): ATP5F1A ATP5F1B ATP5F1C COX4I1 HSP90AA1 HSPA9 MT-CO2 PARL PGAM5 PHB2 SFXN1 SLC25A4 STOML2 VDAC2 YME1L1
Column: 41419_2025_8030_MOESM1_ESM.pdf-14-PHB

Paper: PMC12501252
